Source: Rummagene, which extracts columns of genes from supplementary tables. Genes are given as human symbols even where the study used another organism, and not in the table's order.

Genes (27): ZC3H12B DDX3Y MXRA5 NKAP DPP10 NLGN4Y CSMD1 ZFX EIF1AY KDM5D ZFY VDR GSPT2 ZMYM2 PRKX PCDH11Y CD24 RPS4Y1 KDM5C USP9Y CA5B KDM6A PCDH11X EIF2S3 UTY HSD17B10 EIF1AX
Column: nihms-2109826.nxml-Table_3-Gene_Symbol

Genes (271): MZF1 GATA3 SNAI2 GATA6 ATF1 NR3C1 STAT1 ASCL2 TFCP2 DLX4 SP2 LBX2 RFX3 CEBPG MSX2 TFAP2B XBP1 SREBF1 BARX2 MEF2D PBX3 ETV6 ZNF8 RFX7 NFIA NR1H2 BCL6 NFIC PPARG FOXP4 TCF7 RELA NRF1 ZBTB7A ZNF282 MXI1 USF2 SRF ZNF143 UBP1 GMEB1 RARG HMBOX1 EBF1 ETV7 SP4 GLI3 HIC1 STAT5A NR2F2 TBX20 TCF7L2 RFX5 POU2F1 ETV5 JUN RARB NFATC1 IRF8 CREB3 ZBTB4 GTF2I NFE2 CTCFL STAT4 FOXO1 ELF2 ATF3 E2F1 ESRRG TCF3 ERG HINFP SNAI1 HIC2 JUND ARNT2 NFYA E2F4 TGIF2 FOXN3 MYC FOXC1 NPAS2 RXRA RREB1 PPARA GATA2 ATF4 NFE2L1 THAP1 TFE3 SOX4 CEBPB ZNF384 CDC5L HMGA1 ATF6 SOX12 ARID5B ISL1 ZNF263 ELF5 GRHL1 IRF3 FOXM1 TEAD4 NR2F6 GMEB2 ZHX3 ELF3 MEIS1 SIX4 RUNX1 PURA RFX1 SIX5 ETS2 KLF8 CEBPA HOXA11 LHX4 ZNF354C MITF REL TFAP2C PPARD TP63 NFATC2 MYCN MAFK NR2F1 ZNF24 THRA RBPJ MAF HES1 HIF1A ZBTB33 PATZ1 NFIX NFE2L2 NFYC SPI1 FOSL2 PRDM4 FOXJ3 TWIST1 ELK4 PGR KLF16 BATF PLAG1 CREB3L2 HHEX BHLHE41 ELF1 HSF1 JDP2 TFCP2L1 HBP1 FOXK1 FOXJ2 E4F1 JUNB FOXO3 HOXB4 ALX3 ATF2 SOX13 CREB1 ZNF350 NFIL3 USF1 ETV3 GRHL2 ZNF219 TFDP1 DLX5 FOXO4 PLAGL1 IRF9 SREBF2 KLF10 KLF4 DLX6 SMAD3 NR4A3 HEY1 TBX5 ZNF281 PRDM1 TCF4 FLI1 MGA YY1 IRX2 KLF12 ARNT IRF6 E2F6 TEAD3 TBX2 BACH1 RORA RUNX3 SOX14 MAFG PKNOX1 ZBTB14 ZFX TBX4 E2F5 MEOX2 CREM STAT3 MNT MAFF RELB PKNOX2 GCM1 FOXF2 HLF FOXP1 NFATC3 BHLHE40 ZNF410 TFEC E2F7 HIVEP1 E2F2 TGIF1 ZSCAN4 POU2F3 CREB5 ZNF524 THAP5 RARA KLF9 PBX1 MTF1 MAFB REST KLF5 MEF2A CEBPD ZBTB7B ELK1 ZKSCAN1 ETV4 DDIT3 IKZF2 NFKB1 IRF1 MEIS3 KLF3 ZBTB18 TFEB NFYB FOXF1 HOXA13 ZNF148 ZFHX3 STAT2 ESRRA IKZF1 TEAD1 PRRX1 AHR ELF4 MYBL2
Column: NIHMS2109826-supplement-2.xlsx-Blue-TF

Genes (234): JUND FOXO3 TCF4 FOXK1 E2F6 TFE3 RFX5 TGIF2 HEY2 HIVEP1 PATZ1 FOXJ3 TEAD3 STAT1 SOX17 RFX1 XBP1 HES1 KLF3 CREB5 AHR CREB3 ERG GATA3 MEF2C NR2F2 SREBF2 PITX2 NFYC PLAG1 PKNOX2 NFIC PKNOX1 BHLHE40 YY1 TEAD2 HOXA13 MTF1 NR2F6 HIF1A NR3C1 SOX12 ATF4 SMAD3 PBX3 ZFHX3 ZBTB33 ZNF263 SOX14 MYC HLX ZNF524 GRHL1 POU2F1 MAFK MECOM MEF2A MEIS3 NR2F1 USF1 BCL6 RFX3 PITX1 BACH1 STAT2 NFE2 CEBPB HMGA1 E2F4 SNAI2 RARA MEF2D IRF8 TFCP2L1 TAL1 MAFF ZSCAN4 REST FOXC1 NFKB1 MSC RELA JUN TBX5 LEF1 FOXO4 GMEB2 NFATC2 BATF GTF2I ZNF148 NFYA IKZF1 THRA PPARD RUNX3 PPARA NFIX SREBF1 CREM NPAS2 E2F5 MZF1 KLF12 ZNF282 GRHL2 IRF6 TBX2 SOX5 TCF21 EBF1 BARX2 ZNF143 ESRRG STAT3 TCF7L2 ATF3 ARNT2 MAF SOX4 SPI1 FOXM1 ETV5 ARNT TFEB DLX6 PRDM4 RELB CREB3L2 ATF1 FOXP1 TEAD1 MEIS1 ELF4 CREB3L1 FLI1 PPARG RFX7 ELF3 SOX18 DDIT3 MEOX2 PRRX1 MNT TFCP2 KLF4 RARB ETV6 GATA6 IRF9 SP2 TP63 GCM1 ZNF24 FOXF1 ZNF711 ELK4 RREB1 GMEB1 ZBTB7A ETV4 RORA HHEX TEAD4 BCL6B SNAI1 TBX4 PRDM1 E2F7 MAFG TFDP1 SMAD1 E2F2 GATA2 HOXB4 ASCL2 FOSL2 POU2F3 MYBL2 NFIA NR1H2 PLAGL1 NFE2L2 ELF5 FOXJ2 HBP1 FOXO1 ZBTB4 ATF6 NFATC1 ETS2 CREB1 STAT5A HIC1 ESRRA MXI1 HLF FOXF2 PBX1 HSF1 MSX2 HOXA11 MYCN RUNX1 HOXA10 NRF1 EBF3 JUNB HEY1 LBX2 RXRA DLX4 DLX5 ZBTB7B KLF9 NFIL3 CEBPA PURA FOXN3 ELF1 EGR1 IRX2 TFAP2C MAFB REL USF2 ETV3 E2F1 TWIST1 JDP2 ZNF384 NR4A3 EGR3 PGR
Column: NIHMS2109826-supplement-2.xlsx-Brown-TF

Genes (198): MEIS1 ZNF282 TFE3 NFIA REL FOXJ2 PPARD TCF7L2 RFX3 TEAD1 PRDM1 NR2F1 ATF1 PRRX1 HES1 ELF1 TBX4 STAT2 GATA6 NR2F2 E2F4 KLF3 FOXJ3 CREB1 ZNF24 NR4A3 ARNT ETS2 ASCL2 ZNF148 ZSCAN4 MSC IRF8 ZFHX3 ETV6 CREB3 ZNF143 NRF1 TBX2 CREM NFIX KLF12 IRF6 MAFG MSX2 E2F2 POU2F1 DDIT3 FLI1 IRF9 TFCP2L1 ETV4 ELF2 PLAG1 MAF NR2F6 MNT CREB3L2 RELA FOXC1 FOXK1 FOXP4 ZNF524 FOSL2 ATF2 KLF9 MYCN KLF10 ZBTB33 KLF8 ELF4 BARX2 ZFX ETV3 JUND JDP2 SREBF1 EBF1 MZF1 GRHL1 BHLHE40 ZBTB4 REST MAFK MYBL2 RREB1 ERG ZBTB7A TWIST1 ELF5 IKZF1 TFEB FOXO4 TGIF2 HIC1 RFX7 KLF5 NR3C1 MEIS3 HIC2 FOXN3 PITX2 PGR RUNX1 NFIL3 NFATC2 TFDP1 STAT1 XBP1 TEAD3 USF1 KLF4 GATA2 PATZ1 CREB5 MTF1 ELF3 USF2 PKNOX1 HHEX SOX12 SOX13 PBX1 ZNF263 TEAD4 E2F5 SNAI2 IRX2 NFIC BATF HIF1A MEF2A E2F7 SP2 MXI1 MEOX2 RFX1 JUNB TP63 HEY2 FOXO1 TFAP2C MGA ZNF219 GMEB1 RARB E2F6 LBX2 ATF4 RBPJ SPI1 TFEC E4F1 RFX5 POU2F3 RXRA DLX6 SMAD3 PLAGL1 NR1H2 THAP5 HEY1 IRF3 MAFF ZNF384 ZBTB7B BCL6 GCM1 ESRRA YY1 FOXF1 SOX4 MEF2D ATF6 MYC CEBPB MAFB PRDM4 PPARA NFYC STAT3 ELK4 RORA PBX3 FOXM1 THAP1 NFE2L2 TCF4 GRHL2 THRA FOXO3 NFKB1 ESRRG DLX5 E2F1 PURA AHR ETV5
Column: NIHMS2109826-supplement-2.xlsx-Green-TF

Genes (29): FOSL2 KLF8 RUNX1 TCF7L2 ELF4 ETV5 TEAD1 STAT2 PGR SNAI1 LHX4 HIC1 SMAD3 IRF9 PRDM1 RARA ETS2 MAFB JDP2 KLF9 MYCN ASCL2 STAT3 FOS FOXO1 STAT1 SOX4 RXRA GATA6
Column: NIHMS2109826-supplement-2.xlsx-Green_Yellow-TF

Genes (88): TWIST1 NR3C1 JUNB RFX1 ELF4 MAFF PPARA ARNT REST KLF3 ETV4 BBX ZNF24 E4F1 ZNF524 ESRRA MEF2A DLX5 DDIT3 FOXJ2 GRHL1 RFX7 TFCP2L1 RUNX1 RBPJ PBX1 TEAD1 BCL6 ATF2 CEBPD TCF4 STAT3 UBP1 SPI1 REL ZBTB33 E2F1 BHLHE40 ZFX ELF3 PURA NR2F6 TP63 ZBTB4 MSX2 MAZ USF2 CEBPB STAT2 MXI1 KLF9 NR1H2 RORA NFKB1 ESRRG CREB5 POU2F1 USF1 CREB3 ELK4 SMAD3 GMEB2 TEAD3 ELF1 JUND HES1 FOXO3 RFX5 PLAGL1 ETS2 XBP1 IRF3 NFIC HIF1A ETV3 NFIA MAFK PLAG1 FOXN3 ZBTB7A AHR FOSL2 ATF4 RFX3 MZF1 E2F4 NFYC NFE2
Column: NIHMS2109826-supplement-2.xlsx-Black-TF

Genes (41): TCF4 STAT1 FLI1 NFIX NFATC1 MEIS1 MAF NFATC2 PBX3 SNAI2 MEF2A KLF12 IKZF1 STAT3 HHEX RFX5 FOXO1 GATA6 BATF NFIC MAFB TEAD3 RUNX1 MEIS3 SMAD3 IRF8 ASCL2 RUNX3 ETS2 RELB TFEC ETV6 PRDM1 JDP2 SPI1 MSC TFAP2C KLF9 RARA STAT2 IRF9
Column: NIHMS2109826-supplement-2.xlsx-Purple-TF

Genes (204): ZSCAN4 NFKB1 ZNF143 IRF8 FOXP4 GTF2I TEAD1 ZBTB33 TEAD3 PGR MEIS1 MGA KLF10 IRF3 RORA RARB RUNX1 TEAD4 TFE3 JUNB E2F5 CREB1 SNAI2 REST CREB3 MZF1 MEF2D ATF1 CREB3L2 HIF1A MEIS3 HES1 GATA2 FOXJ2 SMAD3 MNT POU2F3 BHLHE40 RFX3 GMEB1 ZBTB7A CREB5 ZNF148 NFYC JDP2 BARX2 TFEB TBX4 STAT5A ARNT2 ZNF263 USF1 PBX3 MAF PURA GMEB2 ZNF24 NFIX MEOX2 RELA PKNOX1 FOXC1 RFX1 PATZ1 RFX5 ETV3 IRX2 TFDP1 MEF2A BCL6 ELK4 KLF3 NFATC2 EBF1 RFX7 CEBPB FOXN3 ETV6 PBX1 FOSL2 BATF ZNF524 PRDM1 FOXK1 PPARG MSX2 SOX13 MTF1 REL FOXM1 POU2F1 TFEC FOXO3 SPI1 NR2F2 BCL6B ELK1 ATF2 NR1H2 GLI3 ELF4 KLF4 AHR ZFX NRF1 DLX6 MAFF SP4 ZFHX3 RELB SREBF1 MAFB ATF4 XBP1 THAP1 E2F1 PRDM4 ELF1 IKZF1 RXRA STAT3 DDIT3 MAFK PPARD ASCL2 THRA MAFG HIC2 TCF4 HEY1 ZNF282 USF2 GCM1 KLF12 ZNF384 HOXA11 BBX BACH1 NFE2 HSF4 ESRRA LBX2 HSF1 ARNT ESRRG E4F1 NR2F6 MXI1 KLF9 PLAGL1 SOX4 RBPJ TFCP2L1 TFAP2C STAT1 MYBL2 STAT2 TCF7L2 ETV5 E2F4 GRHL2 HHEX GATA3 ERG ATF3 ELF3 NFE2L2 NR3C1 SP2 PLAG1 YY1 BHLHE41 GRHL1 FOXF2 NFIC DLX4 DLX5 SOX17 TP63 SOX12 ZKSCAN1 RREB1 CEBPD NFIA FOXF1 FOXJ3 ZBTB4 HLF MAZ GATA6 E2F7 ETS2 PPARA MYC JUND FOXO1 ETV4 FOXO4 ZBTB7B CREM IRF6 FLI1 TWIST1 RUNX3
Column: NIHMS2109826-supplement-2.xlsx-Yellow-TF

Genes (68): TEAD3 ZNF524 MZF1 FOXO3 FOXO4 TP63 MAFK GRHL1 THAP5 REL STAT3 POU2F1 FOXJ2 KLF3 ZBTB18 CREB3L2 E2F4 ZNF24 SMAD3 E2F5 BARX2 HMGA1 MYBL2 E2F1 ZNF148 MTF1 NR1H2 ZNF410 FOXJ3 ZNF384 BCL6 MEF2D PLAG1 RORA FOXN3 AHR MSX2 PRDM4 UBP1 ZBTB33 IRF6 USF1 NR3C1 TEAD4 REST CREB3 IRF3 CREB5 ELF1 ZFX GTF2I SPI1 ESRRG PURA MXI1 RFX3 ISL1 ZBTB7B ARNT TFEB TFCP2L1 NR2F6 ETV3 ELK4 ZBTB7A ESRRA PATZ1 NR2F2
Column: NIHMS2109826-supplement-2.xlsx-Pink-TF

Genes (33): REL NFIA ELK4 PPARA NR2F6 CEBPB USF2 ESRRA STAT3 ZNF524 KLF3 TEAD1 REST CREB3 IRF3 TWIST1 MAFF USF1 MAFK ATF2 NR3C1 FOXN3 PLAGL1 RFX7 JUND TCF4 NR1H2 HES1 NFIC XBP1 E4F1 NFYC ZBTB33
Column: NIHMS2109826-supplement-2.xlsx-Salmon-TF

Genes (24): IKZF1 MEIS1 STAT1 ASCL2 PGR KLF9 ETS2 HIC1 PRRX1 SMAD3 PRDM1 SPI1 SOX4 PBX3 RUNX1 IRF8 TCF7L2 STAT2 TEAD1 FOXO1 MAFB MITF JDP2 RUNX3
Column: NIHMS2109826-supplement-2.xlsx-Cyan-TF

Genes (97): FOXJ3 ZBTB7A FOXF1 TCF4 PPARD THRA NR1H2 XBP1 RUNX1 ZNF711 ETV6 PLAGL1 MECOM NFATC1 ETV4 TBX4 TEAD2 ETV5 JDP2 NFIX ETS2 MEF2A DLX5 SOX17 HEY2 MYC MAFK RFX5 NFIC TGIF2 SOX18 KLF9 KLF12 POU2F1 MEOX2 GRHL1 MAF JUND CREB3 MEIS1 NR2F1 ZBTB7B MAFF EBF3 ATF6 TWIST1 HOXA13 GRHL2 RORA ASCL2 POU2F3 NFYC STAT3 ZSCAN4 AHR ATF3 SPI1 RARA MEIS3 HHEX PITX2 SMAD3 MTF1 MAFB FOXO1 PATZ1 EBF1 E2F6 HOXA11 GCM1 TEAD3 TBX2 NFATC2 NR2F2 SOX12 PBX3 ETV3 NRF1 SOX4 PKNOX2 FLI1 RARB HES1 FOXK1 SNAI2 HIC1 TEAD1 CREB3L2 ELF3 BCL6B GMEB1 JUN HLX ERG TBX5 ATF1 IKZF1
Column: NIHMS2109826-supplement-2.xlsx-Red-TF

Genes (31): ZNF350 NR3C1 GRHL1 BACH1 BCL6 PKNOX1 HEY1 BHLHE40 KLF3 ELF4 ZBTB7A NFKB1 ATF3 ESRRG DLX5 MXI1 FOXJ2 NFIL3 KLF4 ZBTB4 ARNT2 NR4A3 MAFF AHR GATA3 ELF2 NFE2L2 CEBPA ELF3 SNAI2 FOSL2
Column: NIHMS2109826-supplement-2.xlsx-Tan-TF

Genes (23): KLF4 FOXJ2 BACH1 FOSL2 YY1 DLX5 BCL6 GRHL1 NFKB1 CEBPA ARNT2 ZNF350 ELF4 ELF3 NFIL3 ZBTB4 ATF3 GATA3 MXI1 HEY1 KLF3 NFE2L2 BHLHE40
Column: NIHMS2109826-supplement-2.xlsx-Midnight_Blue-TF

Genes (24): NFIX MAFB FOSL2 HOXA11 MYC KLF12 RUNX1 FOXO1 ETS2 JDP2 NFIC TEAD1 ASCL2 PBX3 SMAD3 ERG KLF9 RARA FLI1 THRA HHEX SOX4 JUN TCF4
Column: NIHMS2109826-supplement-2.xlsx-Grey60-TF

Genes (58): E2F7 NR1H2 PURA MYC FOXK1 ISL1 SOX12 PPARG ELF5 TBX4 ZBTB7B PBX1 TP63 TEAD4 NFATC2 SREBF2 ELF3 MSX2 FOXM1 PRDM4 PATZ1 RFX5 ZBTB7A NRF1 POU2F3 ETV7 MEOX2 E2F4 TFEB XBP1 FOXJ3 TBX5 FOXO3 FOXC1 TGIF2 TFCP2L1 IRX2 MTF1 E2F2 AHR BHLHE41 MYBL2 FOXF2 IRF6 HMGA1 FOXO4 NR2F2 E2F1 ERG BARX2 TFDP1 ZNF384 HOXB4 SOX14 ETV6 E2F5 GMEB1 MYCN
Column: NIHMS2109826-supplement-2.xlsx-Magenta-TF

Genes (23): TFAP2C MAF RARA RELB PRDM1 STAT1 PBX3 KLF12 FLI1 MAFB ETV6 NFKB1 IKZF1 STAT3 ETS2 ASCL2 FOXO1 NFIC SPI1 STAT2 RUNX1 RUNX3 KLF9
Column: NIHMS2109826-supplement-2.xlsx-Royal_Blue-TF

Genes (22): ZBTB7B E2F5 FOXO4 TBX4 FOXJ3 TFEB E2F4 MYBL2 BARX2 SOX14 TEAD4 PATZ1 E2F2 E2F7 HMGA1 E2F1 TFDP1 TP63 FOXM1 FOXO3 TFCP2L1 MSX2
Column: NIHMS2109826-supplement-2.xlsx-Light_Yellow-TF

Genes (26): MSX2 ELK4 FOXN3 USF1 STAT3 REL POU2F1 RORA E2F4 ZNF524 FOXO3 IRF3 RFX3 NR2F6 KLF3 CREB3 ZBTB33 ESRRA REST NR1H2 PPARA E2F1 RFX7 ZNF410 ATF4 PURA
Column: NIHMS2109826-supplement-2.xlsx-Light_Cyan-TF

Paper: PMC12718636
